Paper: PMC3711052
Source: Rummagene, which extracts columns of genes from supplementary tables. Genes are given as human symbols even where the study used another organism, and not in the table's order.

Column: srep02183-s1.doc-1-Gene_name
Caption: Supplementary InformationSupplementary Information
Genes (6): CXCL8 PTGS2 IL6 MTMR10 MMP12 EGR1
